Paper: PMC5990925
Gene lists read by software from the paper's tables and supplementary files (Rummagene). Names were converted to human gene symbols, whatever the organism studied; row order is not kept.

Column: GHFBB-11-118.nxml--name
Caption: INS, TP53, IL6, TNF, SRC, MYC, and IL8 were identified as hub-bottleneck nodes (see **table 1**)  Ten hub-nodes of the analyzed network are presented. There are eight bottleneck nodes which seven of them are hub-nodes (see the bold hub-nodes) and another one is GAST. BC, D, and DS are betweenness centrality, degree, and disease score respectivelyINSTP53IL6TNFSRCMYCIL8PTGS2HRASNFKB1
Genes (10): CXCL8, SRC, TP53, MYC, TNF, NFKB1, HRAS, PTGS2, IL6, INS
